Gene lists read by software from the paper's tables and supplementary files (Rummagene). Names were converted to human gene symbols, whatever the organism studied; row order is not kept.

Genes (9): ATM, CREB1, E2F1, FOXA1, SIN3A, SRF, SYK, TGFBR2, YY1
Column: main.nxml--Regulators_of_G3BP1_2
Caption: Fig. 3 and **Table 1**  Summary of the regulators of G3BP1 and G3BP2 and the effect of drugs, Imatinib and Decitabine on the putative G3BP1/2 regulatorsFOXA1CREB1SIN3AYY1SRFTHRA/B mutantsATME2F-1SYKAKT-1TGFBR2

Genes (11): ATM, CREB1, FOXA1, G3BP1, G3BP2, SIN3A, SYK, TGFBR2, THRA, THRB, YY1
Column: mmc2.xlsx-Sheet1-Unnamed_4
Caption: Table S1Involvement of Putative modulators of G3BP1 and G3BP2 genes in COVID-19 related gene sets obtained from Enrichr

Genes (15): AKT1, ATM, CREB1, E2F1, FOXA1, G3BP1, G3BP2, NFYB, SIN3A, SRF, SYK, TAF1, TGFBR2, THRA, YY1
Column: mmc3.xlsx-Table_S2-Unnamed_2
Caption: Table S2Differential regulation of G3BP1 and G3BP2 genes and their modulators according to the date retrieved from GEO database

Paper: PMC8431879
